Paper: PMC8600266
Source: Rummagene, which extracts columns of genes from supplementary tables. Genes are given as human symbols even where the study used another organism, and not in the table's order.

Column: Table_2.docx-0-Gene
Caption: Click here for additional data file
Genes (78): ADAMTS16, ADAMTS4, ADAMTS5, AGRN, AKAP9, ANAPC1, APC2, AR, ATG2A, ATG4C, ATM, ATR, BLM, BMP15, BRCA1, CCNB1IP1, CHEK2, COL6A1, COL6A2, CYP21A2, DHCR24, DMRT3, ERBB3, ERBB4, FANCA, FIGLA, FSHR, GDF9, GPR137C, HDAC5, HK3, ID1, KMT2D, KMT5A, KPNA2, LARS2, LGR4, LHCGR, LRP5, MCM9, MLH3, MSH4, NBN, NCOA6, NCOR2, NOBOX, NOTCH2, NOTCH3, NOTCH4, NR5A1, PKP1, PLEC, POLE, POLG, PRIM1, RAD50, RAD52, RAD54L, RASAL2, RBBP8, REC8, RELN, RIPK1, RMI1, RYR3, SAMD11, STAG3, SYNE1, TEX15, THBS2, TP53, TP63, TP73, TRRAP, TUBA8, USP35, VLDLR, VWF

Column: Table_1.docx-0-Gene
Caption: exons and flanking splice sites of 295 genes. The NGS panel, called OVO-Array ( **Table S1**)  Click here for additional data file
Genes (293): ADAMTS16, ADAMTS4, ADAMTS5, ADIPOR1, AFP, AGO1, AGRN, AJUBA, AKAP9, AKT2, AMH, AMHR2, ANAPC1, ANAPC2, APAF1, APBB1IP, APC, APC2, AR, ARHGEF7, ATG2A, ATG4B, ATG4C, ATG9B, ATM, ATR, AURKA, AURKB, B4GALT1, BARD1, BCOR, BDNF, BLM, BMF, BMP15, BMP5, BMP6, BMP8B, BMPR2, BRCA1, BRCA2, BRD2, BRD3, BRD4, BRDT, BRSK1, CARM1, CBX2, CCNA2, CCNB1IP1, CDC25B, CDK8, CDK9, CHEK2, CHUK, CITED2, COL6A1, COL6A2, CYP21A2, DHCR24, DICER1, DLC1, DMC1, DMRT3, DMRTC2, DND1, DUSP22, DUSP26, EDNRB, EGFR, EP300, ERBB3, ERBB4, ERCC1, ESR2, EXO1, EZH2, FABP6, FANCA, FANCC, FGF16, FGF19, FGF3, FIGLA, FKBP6, FN1, FOXC1, FOXE1, FOXL2, FOXO1, FSHR, FST, FSTL3, FZD5, GDF9, GGT1, GGT5, GLI1, GLI2, GNRHR, GPC3, GPR137C, GREM2, GRIP1, GSK3B, H2AX, H3-3A, HDAC5, HEY2, HFM1, HIF3A, HK3, HORMAD1, HPRT1, HSD17B4, HSP90AB1, HUS1, ID1, ID2, ID3, IL6ST, INHA, INHBA, ITCH, JUP, KAT2A, KCNIP3, KDM6B, KDM7A, KDR, KMT5A, KMT5C, KPNA2, LARS2, LATS1, LGR4, LHCGR, LHX8, LIG1, LIN28A, LRP5, MAP3K4, MCL1, MCM8, MCM9, MCPH1, MEI1, MEX3B, MLH1, MLH3, MMP2, MND1, MOGAT1, MRE11, MSH4, MSH5, MTOR, MTRR, MYL9, NABP2, NANOS2, NBN, NCOA3, NCOA6, NCOR2, NEDD4L, NOBOX, NOS1, NOS3, NOTCH2, NOTCH3, NOTCH4, NR1D1, NR2C2, NR4A1, NR5A1, NRIP1, NUP107, NUP153, NUP205, NUP214, PARD3, PAXIP1, PCSK5, PDE3A, PDGFRB, PIK3CG, PKP1, PLCG1, PLEC, POLB, POLE, POLG, POPDC3, PRDM9, PRDX5, PRIM1, PRKAA2, PRL, PSMC3IP, PSMC4, PSMC5, PSMD4, PSMD7, PSMD8, PTEN, PTGER2, PTGS2, PTHLH, PTK2, RAD1, RAD21L1, RAD50, RAD51, RAD52, RAD54L, RASAL2, RBBP8, RBPJ, REC114, REC8, RELN, RFC4, RIPK1, RMI1, RNF212, RORA, RPA1, RPN2, RYR3, SAMD11, SEL1L, SIGLEC11, SIRT1, SKI, SMAD5, SMAD6, SMAD7, SMARCA4, SMC1B, SMURF2, SNRNP48, SOX8, SPATA22, SPO11, SSTR2, STAG1, STAG3, STAR, SYCE1, SYCE2, SYCE3, SYCP1, SYCP2, SYCP2L, SYCP3, SYNE1, SYNE2, SYNGAP1, SYVN1, TAF4B, TBP, TBX3, TERT, TEX11, TEX12, TEX15, THBS2, TJP2, TLN1, TNFAIP6, TOP3A, TOP3B, TOPAZ1, TOPBP1, TP53, TP63, TP73, TRRAP, TSC1, TUBA8, TUBB4B, UBR2, UMODL1, USP35, VLDLR, VWF, WNT2, XIAP, YAP1, YBX2, YWHAQ, YY1

Column: Table_1.docx-0-HGNC_ID
Caption: exons and flanking splice sites of 295 genes. The NGS panel, called OVO-Array ( **Table S1**)  Click here for additional data file
Genes (295): ADAMTS16, ADAMTS4, ADAMTS5, ADIPOR1, AFP, AGO1, AGRN, AJUBA, AKAP9, AKT2, AMH, AMHR2, ANAPC1, ANAPC2, APAF1, APBB1IP, APC, APC2, AR, ARHGEF7, ATG2A, ATG4B, ATG4C, ATG9B, ATM, ATR, AURKA, AURKB, B4GALT1, BARD1, BCOR, BDNF, BLM, BMF, BMP15, BMP5, BMP6, BMP8B, BMPR2, BRCA1, BRCA2, BRD2, BRD3, BRD4, BRDT, BRSK1, CARM1, CBX2, CCNA2, CCNB1IP1, CDC25B, CDK8, CDK9, CHEK2, CHUK, CITED2, COL6A1, COL6A2, CYP21A2, DHCR24, DICER1, DLC1, DMC1, DMRT3, DMRTC2, DND1, DUSP22, DUSP26, EDNRB, EGFR, EP300, ERBB3, ERBB4, ERCC1, ESR2, EXO1, EZH2, FABP6, FANCA, FANCC, FGF16, FGF19, FGF3, FIGLA, FKBP6, FN1, FOXC1, FOXE1, FOXL2, FOXO1, FSHR, FST, FSTL3, FZD5, GDF9, GGT1, GGT5, GLI1, GLI2, GNRHR, GPC3, GPR137C, GREM2, GRIP1, GSK3B, H2AX, H3-3A, HDAC5, HEY2, HFM1, HIF3A, HK3, HORMAD1, HPRT1, HSD17B4, HSP90AB1, HUS1, ID1, ID2, ID3, IL6ST, INHA, INHBA, ITCH, JUP, KAT2A, KCNIP3, KDM6B, KDM7A, KDR, KMT2D, KMT5A, KMT5C, KPNA2, LARS2, LATS1, LGR4, LHCGR, LHX8, LIG1, LIN28A, LORICRIN, LRP5, MAP3K4, MCL1, MCM8, MCM9, MCPH1, MEI1, MEX3B, MLH1, MLH3, MMP2, MND1, MOGAT1, MRE11, MSH4, MSH5, MTOR, MTRR, MYL9, NABP2, NANOS2, NBN, NCOA3, NCOA6, NCOR2, NEDD4L, NOBOX, NOS1, NOS3, NOTCH2, NOTCH3, NOTCH4, NR1D1, NR2C2, NR4A1, NR5A1, NRIP1, NUP107, NUP153, NUP205, NUP214, PARD3, PAXIP1, PCSK5, PDE3A, PDGFRB, PIK3CG, PKP1, PLCG1, PLEC, POLB, POLE, POLG, POPDC3, PRDM9, PRDX5, PRIM1, PRKAA2, PRL, PSMC3IP, PSMC4, PSMC5, PSMD4, PSMD7, PSMD8, PTEN, PTGER2, PTGS2, PTHLH, PTK2, RAD1, RAD21L1, RAD50, RAD51, RAD52, RAD54L, RASAL2, RBBP8, RBPJ, REC114, REC8, RELN, RFC4, RIPK1, RMI1, RNF212, RORA, RPA1, RPN2, RYR3, SAMD11, SEL1L, SIGLEC11, SIRT1, SKI, SMAD5, SMAD6, SMAD7, SMARCA4, SMC1B, SMURF2, SNRNP48, SOX8, SPATA22, SPO11, SSTR2, STAG1, STAG3, STAR, SYCE1, SYCE2, SYCE3, SYCP1, SYCP2, SYCP2L, SYCP3, SYNE1, SYNE2, SYNGAP1, SYVN1, TAF4B, TBP, TBX3, TERT, TEX11, TEX12, TEX15, THBS2, TJP2, TLN1, TNFAIP6, TOP3A, TOP3B, TOPAZ1, TOPBP1, TP53, TP63, TP73, TRRAP, TSC1, TUBA8, TUBB4B, UBR2, UMODL1, USP35, VLDLR, VWF, WNT2, XIAP, YAP1, YBX2, YWHAQ, YY1

Column: Table_4.docx-0-Gene
Caption: Click here for additional data file
Genes (9): BMP15, FIGLA, FOXL2, FSHR, GDF9, NOBOX, NR5A1, STAG3, SYCE1
